Paper: PMC4919052
Gene lists read by software from the paper's tables and supplementary files (Rummagene). Names were converted to human gene symbols, whatever the organism studied; row order is not kept.

Column: pone.0157480.s008.xlsx-All_Liver_12h-Upstream_Regulator
Caption: Complete results of the predicted up-stream regulators by Ingenuity Pathway Analysis for both liver and mammary tissue.(XLSX)  Click here for additional data file
Genes (104): IL2, IL1B, NLRP3, NR2F2, RELA, IRF2, HNF4A, ONECUT1, IFNG, IL6ST, CITED2, AGTR1, CXCL8, CD44, SOD1, CTF1, EHMT2, THRA, GHR, TNFAIP3, IRF1, SMAD6, EIF2AK2, FOXA1, TMBIM6, SMARCA4, STAT3, IL1A, FAS, TRIM24, SOCS3, NFE2L2, C5, MST1, ATF4, TNFRSF1B, FOXO1, DNMT3A, AIP, HMOX1, INHBA, ABCB4, NFKBIA, MYD88, CEBPA, TGFB1, APOE, CYB5R4, MAPK14, TGFBR1, TNF, NR3C1, TNFRSF1A, NR0B2, WWTR1, PDPK1, PROC, IL10, EGF, IL6R, IL1R1, SLC25A13, ACOX1, NCOA2, USP8, PTPN1, KLB, AGT, NR5A2, STK3, IGF1, ATF7, LIF, HAMP, CD40, MAP2K4, PPARGC1A, SLC13A1, ZFYVE16, HIPK2, RXRA, ABCB11, MBD2, NR1I3, IL4, GPD1, MYC, SLCO1B3, FOXA2, SMAD4, PRKCD, AMBP, LEP, TLR4, ATF2, SKIL, STAT6, TCF7, IKBKB, AHR, CLOCK, ATP7B, ATF6, IL6

Column: pone.0157480.s008.xlsx-All_Liver_24h-Upstream_Regulator
Caption: Complete results of the predicted up-stream regulators by Ingenuity Pathway Analysis for both liver and mammary tissue.(XLSX)  Click here for additional data file
Genes (84): NR1H2, FOXO1, STAT3, GPD1, MAPK14, TXN, CLOCK, AHR, CYP1B1, ATP7B, IL6ST, PPARA, CYP1A2, SOCS3, FECH, SCP2, EGF, RXRA, EIF2AK2, PCK1, LEP, PDPK1, EHHADH, MAT1A, USF2, TFCP2, ZBTB20, MLX, CEBPA, POU5F1, RORC, XBP1, SCAP, CYB5R4, GCK, POR, NR3C1, NR5A2, IL1B, EGR1, ZMPSTE24, SMAD4, CYP19A1, APOA1, THRB, NFE2L2, MLXIPL, H6PD, HSD17B4, NR1H3, MAFF, ACOX1, HNF4A, TNF, NR1I3, FOXA2, NR0B2, NR1H4, NR1I2, FOXA3, PPARD, SLC25A13, PPARGC1B, SLC13A1, RARA, IL6, MTOR, ATF2, IL1A, RELA, RORA, SOX2, PPARGC1A, HNF1B, ATF6, GFER, SLC2A2, HNF1A, SREBF1, MYC, CYP1A1, SREBF2, CEBPB, MED1

Column: pone.0157480.s008.xlsx-Liver_12h_selected_molecules-Upstream_Regulator
Caption: Complete results of the predicted up-stream regulators by Ingenuity Pathway Analysis for both liver and mammary tissue.(XLSX)  Click here for additional data file
Genes (77): SMAD6, TNFRSF1B, PPARGC1A, RELA, LIF, AIP, TNF, SKIL, STAT6, TRIM24, AMBP, ATF2, ATF6, NR3C1, MST1, IL6R, C5, APOE, NFKBIA, CXCL8, GHR, IL10, EHMT2, CTF1, IGF1, IL4, RXRA, SLC13A1, TNFRSF1A, ABCB11, NFE2L2, HNF4A, IL2, WWTR1, AHR, IRF1, CLOCK, STAT3, SLC25A13, FOXA1, LEP, IRF2, NR5A2, FOXO1, IL6, FAS, IL1B, ABCB4, ATF4, MBD2, IL1A, IL1R1, SMAD4, TLR4, EGF, INHBA, NR0B2, AGT, IFNG, CD40, ONECUT1, ATF7, ATP7B, CEBPA, SMARCA4, NR2F2, NR1I3, CITED2, TGFB1, NCOA2, TCF7, FOXA2, THRA, MYC, ZFYVE16, SLCO1B3, IL6ST

Column: pone.0157480.s008.xlsx-Liver_12h_only_predicted-Upstream_Regulator
Caption: Complete results of the predicted up-stream regulators by Ingenuity Pathway Analysis for both liver and mammary tissue.(XLSX)  Click here for additional data file
Genes (23): AHR, ABCB4, TNF, TLR4, IFNG, PPARGC1A, CD40, IL6ST, NFE2L2, ATP7B, EGF, AGT, HNF4A, STAT3, MYC, TNFRSF1A, IL6, APOE, NR1I3, IL1B, IRF2, IL1A, IRF1

Column: pone.0157480.s008.xlsx-Liver_24h_selected_molecules-Upstream_Regulator
Caption: Complete results of the predicted up-stream regulators by Ingenuity Pathway Analysis for both liver and mammary tissue.(XLSX)  Click here for additional data file
Genes (53): HNF1A, HNF1B, PPARA, MED1, CEBPA, CLOCK, NR1H3, SOX2, XBP1, NR1H4, MYC, NR1I2, IL1B, NR1I3, MLX, PPARD, HNF4A, NR3C1, CEBPB, MAFF, THRB, NR0B2, RORA, IL6ST, IL1A, SMAD4, RARA, PPARGC1A, ATF6, FOXO1, ATF2, NFE2L2, RORC, USF2, POU5F1, FOXA3, SREBF1, TNF, NR1H2, LEP, IL6, MLXIPL, RXRA, NR5A2, SREBF2, TFCP2, PPARGC1B, FOXA2, RELA, EGF, AHR, STAT3, EGR1

Column: pone.0157480.s008.xlsx-Liver_24h_only_predicted-Upstream_Regulator
Caption: Complete results of the predicted up-stream regulators by Ingenuity Pathway Analysis for both liver and mammary tissue.(XLSX)  Click here for additional data file
Genes (26): SOX2, IL1B, XBP1, PPARD, POU5F1, SCAP, PPARGC1A, PPARA, PCK1, EHHADH, HNF4A, SREBF2, USF2, IL1A, MED1, H6PD, HSD17B4, ATP7B, IL6, AHR, SREBF1, PPARGC1B, MLX, IL6ST, CEBPA, MAFF

Column: pone.0157480.s008.xlsx-Mammary_24h_selected_molecules-Upstream_Regulator
Caption: Complete results of the predicted up-stream regulators by Ingenuity Pathway Analysis for both liver and mammary tissue.(XLSX)  Click here for additional data file
Genes (368): IRF1, ELF1, ETV5, SIRT1, TNFSF11, MYC, RXRA, IRF3, NFKBIB, BDNF, MITF, GFI1B, IL17RA, USF2, IGF1, BMP7, FAS, IL20RA, BCL10, GH1, STAT6, CTNNB1, TGFB2, NEO1, PAX7, IKZF1, PPRC1, NRG1, IL3, MSR1, PRLH, TLR9, IFNA5, REL, PLAGL1, ITGB3, BCL6, FOS, IL21, CXCL2, USF1, TSLP, TCF3, NFATC2, FGF18, LRP5, ELK1, GHR, IL1RN, PAX3, IFI16, TNFRSF8, KLF1, PIAS2, FOXA1, IL18, TEAD4, LIF, IFNL1, NR3C2, HBEGF, STAT2, JUND, ESR1, IFNA10, CCL1, PRLR, HIF1A, MUC1, TP63, UNC5B, SPP1, F3, GLI1, IL5, CBL, TNFSF12, CREB1, AIMP1, TSPO, EGR1, EGR2, KLF15, FGF2, NR3C1, IL10RB, TLR7, KEAP1, SPI1, OSMR, SP3, ITGA5, CXCL12, INHBA, NR4A2, GTF3A, SMAD5, IL10, IRF8, VEGFA, TNFSF10, SREBF2, BMP15, IL33, PBX1, FOXO3, IL4, ITGAM, IFNA21, IL11, HSF1, PKNOX1, NAMPT, IL36B, RARRES2, RB1, TNFSF13B, KHDRBS1, CHRNA1, WNT3A, SELE, TP53, AGT, AHR, ETS1, EGF, HOXB5, NAB2, CSF1, HDAC1, SREBF1, NCOA1, IFNA6, MAF, SNW1, SUPT16H, SPDEF, AGER, TNFRSF11A, TGFB1, IFNG, CHRNA7, CSF2, CLEC7A, IRF2, BACH1, STAT4, C5, CNTF, IRF4, E2F3, BRCA2, THRA, IL32, AR, PPARG, JUNB, HES6, HOXA9, THBD, CD14, NGF, DTX1, RARA, ETS2, NR1H3, DDIT3, CD40LG, TRIM24, EZH2, PPARA, TWIST2, IL1R1, IL6, FOXO4, IL12B, NKX3-1, GPS2, IFNA17, SMAD1, VDR, IL27RA, STAT5B, OSM, IRF7, IL25, GDF15, PPARGC1A, PPARGC1B, CD2, CXCL8, CD69, NR4A1, EDN1, IL1A, TLR4, ELF3, NFYB, EP300, KLF2, TAF4B, ZBTB17, ASH1L, ESRRA, NR0B2, CEBPA, IGF2, ATF1, ASCL1, CCL7, HMGB1, IL22, TNFRSF18, ELK3, HOXB7, NFYA, ZFP36, LEP, MYBBP1A, NEUROG1, TARDBP, CCL11, SMARCA4, MED1, GHRL, GFI1, NR1H2, TLR6, IL2, VEGFC, EREG, XBP1, IFNA4, PDGFB, ITGB1, YY1, TNFRSF13C, TNF, ERG, NFE2L2, NCOR2, NOTCH1, STAT5A, TSC22D1, FCER1G, IFNGR1, TLR10, HDAC3, HDAC2, LITAF, PCGF2, LTBR, RELB, IL7, CCN6, TADA3, CD40, TREM1, RCAN1, FOXO1, CRH, RARG, EPAS1, TNFRSF1B, PGF, ATF2, OLR1, GATA1, IFNK, ICAM1, NCOA6, CXCL10, IL19, NFKB1, EGR3, NPM1, IRF9, SNAI1, NUPR1, IL26, CAV1, PRL, PBX2, SMAD7, TLR3, IRF5, IFNAR1, IL27, FASLG, EBI3, FGF7, MLX, IFNA14, CREM, PYCARD, CLOCK, IL1B, TLR1, RELA, GDF3, STAT1, BTC, THRB, TGFA, FOXP3, HTT, PDGFD, IL6R, TLR2, ARNT, IFNA8, NFKB2, IL17F, CITED2, SMAD4, MIF, GDF9, ANGPT2, NFKBIA, CD36, FOSL1, KLF6, RBCK1, CXCL1, ATF3, BTG2, CREBBP, ATF4, DAXX, IL15, SP100, STAT3, IFNA7, IRF6, ID3, CCL5, YBX1, CSF3, SP1, NR4A3, SMAD3, RXRB, TYROBP, IL6ST, CEBPB, LEPR, IFNA2, CCL2, KLF4, RUNX1, WNT5A, CTF1, CEBPD, JUN, AMH, TGFB3, TNFRSF1A, BMP4, SP7, GABPA, CXCL6, RARB, GTF2B, TLR5, DEK, HGF, EPO, THPO
